Paper: PMC11992990
Source: Rummagene, which extracts columns of genes from supplementary tables. Genes are given as human symbols even where the study used another organism, and not in the table's order.

Column: jir-18-4879.nxml-Table_2-Targets
Genes (10): ACTC1, ACTB, PKM, ACTA1, AKT1, CASP3, TNF, TFRC, BCL2, ACTG1
